Gene lists read by software from the paper's tables and supplementary files (Rummagene). Names were converted to human gene symbols, whatever the organism studied; row order is not kept.

Genes (20): ALKBH5, FTO, HNRNPA2B1, HNRNPC, IGF2BP1, IGF2BP2, IGF2BP3, METTL14, METTL3, RBM15, RBM15B, RBMX, VIRMA, WTAP, YTHDC1, YTHDC2, YTHDF1, YTHDF2, YTHDF3, ZC3H13
Column: 12943_2019_1066_MOESM1_ESM.xlsx-Table_S2-Table_S2_The_mutation_frequency_of_m6A_regulators_across_33_cancer_types; 12943_2019_1066_MOESM1_ESM.xlsx-Table_S3-Table_S3_The_CNV_amplification_frequency_of_m6A_regulators_across_33_cancer_types; 12943_2019_1066_MOESM1_ESM.xlsx-Table_S4-Table_S4_The_CNV_deletion_frequency_of_m6A_regulators_across_33_cancer_types; 12943_2019_1066_MOESM1_ESM.xlsx-Table_S5-Unnamed_1
Caption: been identified, and they can be broadly classified as readers, writers, and erasers (Fig. **1**)  Additional file 1: Table S1. The 33 cancer types in TCGA pancancer project. Table S2. The mutation frequency of m6A regulators across 33 cancer types. Table S3. The CNV amplification frequency of m6A regulators across 33 cancer types. Table S4. The CNV deletion frequency of m6A regulators across 33 cancer types. Table S5. The correlation of m6A regulations and cancer pathways. Table S6. Literature curation of the function for m6A regulators. (XLSX 62 kb)

Genes (17): ALKBH5, FTO, HNRNPA2B1, HNRNPC, IGF2BP1, IGF2BP2, IGF2BP3, METTL14, METTL3, RBM15, RBM15B, WTAP, YTHDC1, YTHDC2, YTHDF1, YTHDF2, ZC3H13
Column: 12943_2019_1066_MOESM1_ESM.xlsx-Table_S6-Table_S6_Literature_curation_of_the_function_for_m6A_regulators

Paper: PMC6744659
